Gene lists read by software from the paper's tables and supplementary files (Rummagene). Names were converted to human gene symbols, whatever the organism studied; row order is not kept.

Genes (1412): TRIM38, F12, CST5, MAF, ITIH5, PDGFRA, CLTB, CKAP5, EGR2, THADA, PCIF1, MYL7, PROX1, TERT, PPP3R1, DISC1, CCND2, BAG6, CORO1A, USP39, YWHAQ, ETS2, NIPSNAP3A, SIGLEC1, CR1, HK1, B4GALT7, CAV1, FANCA, TIMCC, NME7, CD3E, DUS2, NSG2, GGPS1, CDT1, GP6, ARFGAP2, CYP1A1, CXCR5, NR2E1, IFT54, ADAR, JOSD1, FOXG1, CBX1, NCAM1, ALOX15B, GATAD2A, CDK5, ICOSLG, LPA, TMCO1, ERCC4, PASK, RER1, ISLR, GFI1B, OXA1L, APOA1, CUTC, TRIM39, KCTD10, DSG4, C2, GCAT, PRKAA1, GCSH, MLEC, TXNL4B, FAM107A, ADRA2A, CD86, HACE1, RPP25, BST2, HSD17B8, ZNF280B, CD81, ZNF668, ATG4B, ITSN2, KNG1, SEC23IP, F13A1, USHBP1, EEF1A2, UNC45A, SUMF1, UBE2Q1, ALDH5A1, TNFRSF13B, DBH, LMO4, VAMP8, HRAS, CD53, BMP8B, RERE, DVL1, PPIL2, STAT6, MDC1, EGFL8, MYB, DSG1, CD8B, PVR, KLRB1, DNM3, FAM110A, PON1, GIT2, KIF18A, KCNQ1, S100A16, DUSP14, UBE2D1, SREBF2, NCOA6, SHISA5, HOXC6, RPL13A, DSG3, IRS1, PDE4D, GRIK2, MIER1, FRS3, EIF3C, CCNI2, HLA-DQB2, ATP13A2, ADCY7, FRAS1, MECOM, GBA1, POLH, PMM1, POLR1H, TMED4, EPC2, SULT1A1, ARMC6, CYP2C18, TRPT1, UBE2Q2, ATP8B2, FERMT3, MSTO1, STAT4, MTCH2, IDE, CPT1A, ANXA6, ARAP3, RGL1, AP1G2, H2BC1, DGKZ, HOXD12, CETP, PSMA5, ATRIP, PSRC1, ATP2B1, KCNK4, CIITA, GET1, ELMO2, UBE4A, C5, RAB14, CDC42BPB, L3MBTL3, FLOT1, ASAP2, STAMBPL1, CHKB, NSD1, PSMA7, ARCN1, HYOU1, SLC22A4, ANAPC7, FXR2, TMEM150A, NIN, FCGR2A, KIAA2013, IL3, AKR1C1, ST3GAL4, KRR1, GRB14, LIME1, TPM3, MORF4L1, TNS1, RPS11, CYP2C9, ADCY8, PPP1R3B, GSS, APOL1, KCNIP1, DGKQ, MPZL1, TRMT6, ATXN2L, PRRC2A, ITLN2, OLFM1, PROC, CLK2, CBLL1, ANAPC5, GRB10, HLA-A, SH2D3C, C4BPB, BTN3A2, PDLIM4, CEP164, HK3, SORBS1, P2RX4, GRHPR, UBASH3A, MEX3B, NEK4, KCNH2, UPB1, PTPN2, CDKN1C, LGALS1, FGF10, HLA-DQA2, PROCR, RDH13, RPS3, RAD50, HIPK1, TSPO, TTLL12, OPRL1, CD226, DDX56, CCDC88A, EDNRA, AHSP, NAIF1, BAK1, PIGQ, SAR1A, DOK2, FES, VPS4A, BUD23, IFIT3, GPX3, CBLC, API5, NAP1L4, STARD9, PKNOX1, ELMO1, PRR3, HLA-G, DSN1, ORMDL3, EMC1, SMOC2, ARFGAP3, MTHFR, CACNA1C, ATP5MG, ATXN3, RPL13, NCAM2, CPNE1, UGT1A1, KITLG, LMO1, BRMS1L, SPTBN1, KIF13A, IGLL5, TOMM40, MVK, IWS1, MMP9, TP53I3, PPP2R2C, APOBEC3B, CYP2W1, PDE9A, TRAPPC4, NAMPT, SCGN, FEN1, HSPA6, MPPED2, RUNX3, NKAPD1, ZNG1A, BRD7, ASIC3, SIAE, RAB37, CDC25B, RING1, YTHDF1, HLA-DRB5, SCGB1D1, SETD7, HLA-DPA1, BLOC1S1, PLCD3, DENND4A, TGOLN2, STAR, UBE2D4, E2F6, NSF, RBM39, ATP5MC1, ADGRL1, USP44, GCKR, TAP2, FKBP1B, MDFI, CLEC12A, ATXN2, TNPO3, BHLHE40, UNC13A, SEPHS1, BTN3A3, MTHFD1L, FOXO1, CLCC1, DOCK3, IRF8, ERLIN2, TMOD2, TAP1, GRM5, NOP2, KMT2A, IL12B, JMJD1C, FBXO6, RARG, LYST, PPP1R9A, RHOD, PPP4R3B, MRPS22, PRLR, PRSS50, GAD1, CAMKK2, FADS2, PLEKHF2, CPSF7, HLA-DPB1, RFC3, PDE3A, CADPS2, AMT, DHX16, CROCC, CHGB, CAMK4, CARMIL1, PPIP5K2, LTB, ATP5ME, NOL7, TENT4A, KIAA1217, CDK6, KLHL20, MAFB, IL23A, EFEMP1, TMED10, APBB1IP, GSTM1, MTNR1B, CEP192, IL18, CBX6, GSTM4, ELOB, ATAD3A, PNO1, SLC22A11, KCTD5, HLA-DOA, EHMT2, SEC16A, DYM, HOOK1, CCR5, COPS7B, PPT2, NELFA, FUBP3, CYP17A1, BAP1, NRAS, PRC1, SYT7, EXOSC10, CD40, ACSS2, PRIM1, CXCR2, LAMC1, SLIT2, ANAPC10, WWOX, NRBF2, NSUN5, HLA-F, ATP1B1, POU2AF1, KIFAP3, FAIM2, SDF4, FOXL1, KLC3, ZFHX3, CEBPE, VEGFB, PABPC4, LMX1B, AK3, GGT1, UBE3C, COLGALT2, PDE2A, TLK1, ATP1A1, ERCC2, SCGB2A1, CARD9, EXOC2, PYGM, MCAT, CCNC, NXPH2, IL12RB2, CD244, CCL22, UFC1, ING4, UBE2L3, YKT6, TAF4, C1GALT1, KCNE4, MTAP, SF3B4, ADH5, GCOM1, PARD6B, CD33, FLYWCH1, FAAP20, H3-3B, ATP6V0C, PDHX, CALCOCO2, DEF6, FBXL19, CD80, FUT8, CTLA4, HSPA1L, COX5A, ARFIP1, FUS, RNF10, HOXC11, SNTB2, EDA, NUP160, PZP, H1-3, CDH3, ITGA8, KNL1, CASZ1, MAK, SPATA2L, NNT, BIN1, SMARCD3, RFC4, STX1B, RPS25, ZNF644, CD247, TRIM2, LACC1, PNMT, CEP43, ICAM4, CD48, PPP2R5E, EIF3F, LNX1, TYR, MAD1L1, KIT, COPS7A, CD274, CS, GCK, LPCAT1, LARS1, ANAPC1, ATF2, APOC3, SIDT2, ATG9B, CALM2, AGPAT2, RASSF7, HBG2, COX15, NEIL3, KRIT1, SPC25, ARPC5, FBXL5, CHD1L, SUN2, CARD8, GNB1, CHN2, LEF1, SACS, LPL, CDSN, INSL3, AKT3, PFKL, JAK2, CCR10, FCGR3A, PIK3R2, NOS1AP, RPLP1, ATP6V1G2, CCL21, FUZ, CCDC116, CLPX, EIF2B2, PDE4B, MADD, STX17, FAM193B, DRC5, SORT1, THBS3, BBOX1, COLEC10, PAPOLG, PODXL, USP4, IGF2, ATP6V0D2, LAT, CCHCR1, HLA-DQB1, CLN3, TP53BP1, AGPAT3, DTNB, ERAP1, MTCH1, CCR4, MEFV, PMPCA, POP5, CRMP1, DGAT2, BLCAP, GDF9, MMRN1, MAPK11, NUP205, MEF2C, ARID4B, RAB3IL1, JARID2, IDH2, PNPT1, ACIN1, CRLS1, ITPR1, NRXN2, NDUFS3, NDUFS2, IRF6, ENTREP3, TGFBRAP1, CNKSR1, PPP2R1B, CCL5, NIT1, CEP57, APOM, HELQ, CRELD2, NLGN2, USP25, HLA-DMB, ASPHD2, CIZ1, MRFAP1, NUP54, IL2RA, LEPR, CDCA7L, EYA1, ATF7IP, FASTK, ARHGAP1, PWP2, BRD2, SLC39A7, RIMS1, THRA, INHBA, HLA-DQA1, LDLR, BTD, SPCS1, FARP1, PTGFRN, USP48, RTEL1, INSR, KCTD17, ASRGL1, NAA40, NUDT12, CSF2RB, HMG20A, VAV2, IGSF21, DCC, DEAF1, BATF2, PRDX5, DUT, EHHADH, BTN2A1, BCL11A, PIGU, ARL2, TRPC4AP, DYRK1A, NINJ2, FOXP4, CMA1, RANBP17, PAK6, CDCA5, TCL1A, ASNS, LYRM4, ICAM5, TNN, BUB1, EIF5A, PANK3, BCL6, DCAF16, CNTN2, ADK, KRI1, IL7R, ACACA, MRPS24, CELSR2, MMP3, NAT2, GNAI3, ERGIC3, CYB5R3, PBLD, IKZF4, CDK18, RSBN1L, C4B, HBS1L, SLBP, PANK2, CAPZB, PSMD10, ABCG8, MTDH, ADA, NAB2, ATP5MC2, PPP6R2, MEIS2, MRPL43, LANCL2, PRRC1, IL4, EXOC3, MRPL20, ITPR3, FDFT1, NFE2, CD27, TNFAIP3, EPB41L2, TNFRSF10B, SLC29A1, NPLOC4, IFT27, TSEN15, RELB, HOXC9, CUBN, CREB5, IKZF1, LPP, CAP1, IREB2, DCAF6, CEPT1, LSM14B, APCS, DOK3, EIF2B5, DUSP9, CAPN1, ACSL6, RXRB, TSHR, HMBS, HLA-DRA, IDS, MRPS31, ABHD16A, FOXK2, KDM5A, SLU7, QKI, AMPD2, NT5C1A, CYP21A2, SPRY2, RAB4A, ENG, WDR1, ADCY10, MSH2, PRKD2, FOXQ1, CDK11A, CEP152, FGFR4, GSE1, GRK6, AP3M1, MEN1, DYNLT1, CAST, WHR1, MCM6, VKORC1, PPP1R14B, C3, PRKAR2B, CAPZA1, TMEM25, CTNNA2, PAX2, MAP3K13, MATN4, SLC39A1, POU5F1, HFE, KIF11, STX18, EBNA1BP2, GNA12, PLXDC2, DDR1, FHIT, TCF7, BLK, TOP3B, REEP6, MAPT, DAXX, GPM6A, LAMB1, CRIM1, SEZ6L2, GLS2, DGKG, TBX3, CMTM5, IFI16, ADCY9, TIMM23, CELF1, TRIM46, ATP6V1B1, PYHIN1, DOCK7, BEND7, SERINC3, ASH2L, SKAP1, SDHC, TFIP11, GPLD1, ZPBP2, PDE6D, TP63, INTS11, DOCK6, CCNL1, GRM7, VPS39, MAPKAPK2, FPGS, IRF5, KDM2B, FBXO44, TUBB3, HERC1, NADK, MTHFD1, CLIC4, DXO, GMDS, TRIM26, UBE2Z, CALM3, SP8, SCN5A, FLNB, FLT1, EFNA1, NCAPD3, ASIC2, ESRRA, DHRS9, TGFBR3, DCTN4, DENND2D, HMGN1, EHD1, DACH1, GATA3, EPHA4, PLA2G2A, SYF2, AKR1C3, CTDNEP1, RPL21, GRB7, ODF2, ADRB1, ASB1, HOXC13, UQCC1, PLA2G6, LRP4, HSD3B7, SURF1, KIF22, PARP9, RALB, POLR2M, EFHD1, KLK2, MAPK8IP1, NACA, TNFRSF11A, GGT7, SNX16, ETS1, BABAM1, WDR12, HSPA1A, RAC2, RBPMS, SURF4, CTSA, SPIB, MRPL51, COL4A1, PARP16, WDR7, BCKDHA, SSTR5, ZBTB12, RAB3GAP1, DUSP23, B3GNT2, FKBP6, BMPR1B, KCNJ11, KCNE3, KAT8, RAPSN, RNF111, NLE1, UGT1A10, SFPQ, DLG2, HDAC4, DNAJC5, DARS2, NFKBIA, IFT172, COL1A2, APOC1, RBM25, RBPJ, ARHGAP26, CCDC88B, FIP1L1, RPN2, CENPF, CPVL, H2AC7, LFNG, B4GALT4, PABPN1, FCER1G, PCYOX1, GDI2, MAEA, ACTN2, LIPC, CLPB, RFT1, NFKBIL1, HDLBP, PHB1, CABP1, MKLN1, SLMAP, ZNF746, POLR2H, TIGD7, PHF1, GP1BA, NF1, HNF4A, DBF4, SMAD7, NAV2, FDPS, FAT4, MYH6, FBXO2, SH3BP5, BNIP1, UVRAG, FUNDC1, PARD3, MATN2, GTF2E2, DGKD, MICA, IFT80, CEP250, PDX1, DLG4, APOA4, SKIC2, CEACAM21, HMG20B, DDX17, PBX2, KCTD13, CPSF3, GTPBP4, PTPRG, ART3, FBH1, ERAP2, IL12A, APOB, DNM1, CCDC158, NKD2, TYMP, FYCO1, PML, ATG2A, PLG, POLK, HSD17B6, SMC4, PLA2G5, PPP6R3, NGFR, PHGDH, DCP1B, FARP2, DDX41, FAM13A, URM1, ZSCAN32, RIC8A, COX6A1, IFIT2, CDH1, ICAM1, VOPP1, BIRC7, SCARB1, TNFRSF14, PPIE, COG6, PSMB8, DPEP2, LIMS1, HLA-DMA, BRF2, CHRNA9, EIF3D, CFB, CLIC1, OASL, CXCR1, ZBP1, FBXW2, ALPK1, MCCC1, STX4, CCDC136, NFE2L2, CLK3, DYNC2LI1, IKZF3, CFH, POGZ, KIF12, DVL2, HOXD4, HNF1A, AGTR2, PDIA5, DNTTIP1, WFS1, CASQ2, ANKRD28, GLI3, LTA, PSMB9, DOCK2, EZR, NBN, VEGFA, SCGB1A1, SH3RF3, NR2C2AP, ARPC3, ECE1, RHPN2, IQSEC1, STAT5A, IP6K2, IMPA2, EDEM2, GSN, KCNIP4, AP3S2, EDC4, DRG2, BDNF, SS18L1, GMPR, GFI1, H3C2, ACKR1, SRSF10, EFNA3, CCR2, GOT1, HLA-DRB1, PRKAG2, SALL1, GDA, CDK5RAP2, RAB3A, LRRFIP1, VIRMA, TAPBP, MYBPC3, TIMP2, CKM, CDH2, VPS11, ADAP2, PCBD1, MICAL3, SPACA9, GABBR1, SMAD1, SOCS2, EIF4A1, SULT1A2, DDAH2, IL33, CSNK2B, DNA2, NT5M, C4A, CDH4, EEF1D, CLDN10, PPARG, FBLN2, DGKA, CAPZA2, MCFD2, NMNAT2, PRPF6, MAN2B2, EPS8L2, FOXM1, CDC6, BUB1B, PM20D1, MYLK, CDKL1, SRSF3, NR1D1, G6PC2, DBN1, GNL3, CCNL2, CLU, POLDIP3, QSOX2, FAS, IL13, SIK2, DDX50, SIK3, AMIGO2, GM2A, PEX12, DOT1L, HERC2, CD68, UBE2V2, KLRF1, GABARAP, IPMK, TAX1BP1, THUMPD1, JAKMIP1, B4GALT3, ADARB1, CBX7, KIFBP, IQCE, RORC, CSK, SKAP2, ARG1, FAM133B, FNBP4, KIF3A, CCN5, MYLIP, GRIA1, TTYH3, PHF5A, KCTD6, TCF19, DECR1, RBFOX2, MPST, NOTCH1, ILRUN, EPHA10, GOLGB1, ENTPD4, UIMC1, OXCT2, PIGT, DEDD, KIAA1671, MXI1, RGS19, ACSM1, CLCN6, USP49, TOPBP1, SYNGAP1, OPA3, MEIS1, MYO1A, GTPBP2, EPHA5, HCCS, EIF3L, UBE2C, BAX, MED28, NCAPD2, PSD3, PRXL2B, DUSP22, MFN2, HHEX, HOXC8, FOXR1, ADAP1, ENTPD7, SLAMF1, PPCDC, LTBR, IPO5, OTUB1, RYR2, BST1, RBM12, EIF6, PTGFR, CSE1L, NCF2, RASGRP2, TARBP2, GRIN2B, GSTM2, LIN7B, MYO15A, PHF19, DPP6, P4HA2, SHE, GHR, SALL4, MED24, APOE, RAB4B, POLL, CRP, PPP2R2B, ITLN1, VARS1, TRIM17, TMBIM1, SBF1, CHST12, ELAVL4, NOD2, HOXB7, NOC3L, PYCARD, DYNC1H1, RRP1B, ILKAP, SCGB2A2, KCNJ12, FKBPL, MNAT1, ITGB1BP1, ADORA2A, LTF, MFN1, TNPO2, OPTN, MCPH1, TNF, ETV7, ATP6V1F, CHRDL1, NR1I2, UBD, MDK, TACC2, CTSK, SYVN1, PSMG1, CPT1B, GLO1, CLEC7A, PFDN6, BTN2A2, DYSF, DDX39B, STX6, NCAPH2, PTGES3, RCOR2, RARB, TNXB, BAG3, BYSL, ESYT1, C1QL1, GDF5, CACNB2, CPLX1, CEP72, RNF19A, EIF3I, FKBP2, ADCY5, PKN2, SLC6A3, SIRAL1, ADSL, ARHGAP10, MYH7B, QRICH1, CUTA, CXCL9, NUBP1, FYTTD1, FECH, CHRNA4, FCHSD2, NFS1, GTF2H4, MRPS30, IRF2BPL, SYNRG, PDPK1, FERRY3, RAN, KIF21B, IRF7, BAD, ANKRD13B, CHIC2, CRCT1, CACNB3, NRIP1, DGKH, GZMB, PPP4R2, SNTB1, HINFP, TF, PCDH9, TOM1L1, CD19, RIN3, NRBP1, FRS2, ZDHHC11, HNF1B, DPM2, CD4, COG5, CD38, GABRR1, RBMS2, INTS3, PRNP, POU2F1, NCOA4, PANK4, SMARCA4, INPP5E, PHPT1, EIF4G1, BMF, CDH13, WDR36, NDUFAF3, CTSH, PLPBP, PRDM16, MAVS, POLR1C, CYP1A2, CRIPT, KIFC1, GRIP2, HLA-C, PDLIM5, KCMF1, GPSM3, FERMT1, LSM2, ARFGAP1, ITIH1, NOS3, TSFM, NELFE, PPA2, FOXO3, CRYGC, EGFL7, UTP23
Column: MGG3-8-e1456-s001.xlsx-Table_S4-Unnamed_2
Caption: internal control. The primer sequences used in the qRT‐PCR assay are listed in Table **S17**  Table S1‐S18  Click here for additional data file

Genes (1274): CLTB, CYP1A1, OLFM1, PECR, KIF21B, EXOC2, EIF2B5, GIN1, PNO1, RNASET2, TSHR, MYH7B, RFX6, TRIT1, RARA, GCKR, KRR1, BUD13, LRP2, UGT1A7, RNF10, TAF8, SSTR5, FBN2, EIF3L, CTSK, VKORC1, NDUFA13, KIFC1, VPS8, CCR5, MAP2K5, CPNE7, TCF7, PLG, TYR, CXCR5, CLK2, TSNAXIP1, LAMA2, TSEN2, ART3, OPTN, WHR1, NR5A2, DDAH2, CCNL2, MAPK8IP1, EEF1D, ZBTB17, INPP5E, NIPSNAP3A, CEP57, ATP5MG, DAP3, AP3M1, LARP4B, ATP13A2, GNAI3, SURF1, ZNF408, FCGR3B, AKR1C3, MRPS30, KIF13A, GSTM3, ZGPAT, LCORL, CACNB3, MOV10L1, CDKN1A, IL7R, ASAP2, RIOK3, BMP7, NFKBIL1, HNF4A, TRIM2, SMUG1, DENND4A, UNC45A, GSE1, IL2RA, COLGALT2, SREK1, TNPO2, NUDT3, MDC1, DNAJB9, PRDX2, RAPSN, GPSM3, LTF, LIPA, MCCC1, STARD9, POLR1A, SLBP, SLIT3, CEP78, PSMG1, CLASRP, FNBP4, YPEL5, TNFAIP3, MAOA, DCTN4, TOX, CADPS2, NDUFAF3, KIF22, NRAS, ZNF346, PSME4, SDF4, GDF9, RAD50, USP21, TAF4, LAP3, MAP2K7, PDE3A, SYNRG, PYCARD, PSRC1, MKLN1, PC, DDR1, CBX7, PARD6B, MACROH2A1, CORO1A, BST1, POU5F1, SORBS1, YKT6, RGS19, ITGA6, NDUFS8, PSMA7, BRINP1, EBNA1BP2, PCDH7, MEN1, UGT1A4, UBE2V2, HYOU1, PTMA, RYR2, FGF12, LSM1, PSMB9, HRAS, SNX15, BCL3, THRA, WDR7, DNAJB8, JAM2, GNB1, CD27, LTA, CHD4, PKP3, PPP4R3B, MAN2B2, LTBR, VPS72, TBC1D4, UBE2W, RASGRP2, BAK1, NRG1, TGFA, NRXN2, FASTK, HSD3B7, KCTD17, HSPA1L, VEGFB, THBS3, CPT1B, EHMT2, IL4, ERGIC3, FLOT1, NSD3, CSF2, CXCR2, HSPA1A, PYGO2, H1-2, IGSF21, CPSF3, DNMBP, PICALM, ERLIN2, IKZF3, C4A, POLDIP3, CYP2C18, GAD1, IDI1, BTN3A3, IP6K2, PDE9A, PHB1, KNG1, TUBB, CHRNA9, RSPH14, TRIM38, HLA-DRB5, TES, ILKAP, EIF3D, LRP1, TNFRSF11A, PPP6R3, EHHADH, APOE, PIM3, SULT1A2, ENTR1, PLCB2, GSTM2, PBLD, NR1H3, HLA-A, DPM2, PPOX, FOXG1, CPLX1, MTA3, HLA-G, NUDCD1, HLA-DMB, VPS41, TMCC2, HMG20A, MED24, USP12, DYRK1A, SF1, RNF141, PCDH9, DSG4, TEX44, HLA-DPA1, PBX4, MTX1, UNC13B, SKAP2, BLK, CCR4, FCER1A, DOCK7, TSFM, PON1, UBR4, EPC2, GBA1, KMO, EIF5A, NBAS, PRKCE, RETSAT, CXCL12, CDH3, GSTM4, FKBPL, GIT1, RXRB, ADSL, UBAP2L, PEX10, PKLR, GRIP2, FPGS, S100A7, GRIN2B, INTS1, GLG1, ROCK2, PICK1, POU2AF1, QRICH1, RBCK1, USP39, PDSS1, LPP, TPD52L2, INS, PYGM, BRD7, HLA-DPB1, SNRPN, C1QTNF9, BTN2A2, TNC, TRIP11, NCAPG, PLCD3, RPL37, UBE3C, IRS1, CETP, KNL1, GPX3, CAPZB, ATXN2, GNL3, TMED9, TRIP12, LIME1, NFE2, COPS7A, SMURF1, MYB, RIMS1, MYH6, HIC2, FANCI, RGS14, DPEP2, DLG2, ERAP1, NDUFA9, MTHFR, LSM2, APOA1, FERRY3, IDE, TRABD, ACKR1, KLHL20, PRKAR2B, ARMC8, ECE1, ARSA, PPP2R1B, COL5A3, KCNK4, HBS1L, FOXQ1, GSS, FYCO1, TMEM102, MRPL52, RPS18, HACE1, GHR, REL, DYNC2I2, SCGB2A1, SHTN1, TCF20, RPS11, VPREB1, IRF8, F13A1, SLAMF1, SLC39A7, MYLIP, DDHD2, HLA-DQB2, HELLS, LARP6, WDR6, CHIC2, NLE1, IFT27, EGR2, NMNAT2, LDHA, KCTD13, GATA3, TAP1, RFC4, INTS11, NFS1, PDE6D, DMAC2L, MFN2, PLTP, FYN, MAPK11, LNX2, GP6, PRDX5, RORA, ASIC3, DBF4, TCF7L2, RARG, PRR3, SH3GL3, NF2, PDE4D, PRKAR1B, MAEA, PBX1, TACC2, RPP25, CD274, UNC5B, GLYCTK, CRP, LIN7C, TNF, SCN5A, TAPBP, FAM117A, USP49, GGT7, PABPC4, CD19, MCFD2, ATP2A2, WDR36, SFMBT1, VHL, MAN1A1, PADI4, H4C7, PRKAA1, PTDSS2, TRAF3, PTPN9, TNFSF12-TNFSF13, P4HA2, TRPC5, PLCE1, MANBA, ERAP2, ITGAM, PACSIN2, SOCS2, ANAPC7, INHBA, MNAT1, MEIS2, CDK11A, KIAA1671, TF, AGPAT2, SHC1, GGPS1, DXO, KAT8, TGFBR3, SRP72, MMP3, PM20D1, IGF2R, FOXE1, CDK5, TAB1, GSTM5, NXPH2, GAK, EPS8L2, CKS1B, SDC4, SFRP4, DNM1, PRKCZ, TBX3, TMCO4, EDA, CCDC51, BABAM1, PLA2G6, ANAPC5, KIAA1217, PPT1, MLEC, DVL1, PRMT5, ERG, HTATSF1, STX1A, GLS2, CD48, LY6G5B, PRSS50, CSK, ELAVL4, SENP3, APCS, PLPBP, HLA-F, CCND2, RAB3IL1, NR2E1, PHF5A, DCAF12, ATG16L1, DYNC1H1, GSTM1, JARID2, PSMB8, EFEMP1, KCNJ1, CFB, GMEB2, ATP6V0D2, IFIH1, NT5M, PIK3CG, DLG4, IQSEC1, ELMO2, PMM1, CYP1B1, NFATC2IP, SPTBN2, GPSM1, CROCC, ICAM1, DEAF1, LMX1B, PYHIN1, NME7, LDLR, RPLP1, MARK2, STK25, NSF, TNR, EHD1, TRPT1, C2, LMAN2, MICA, CREB5, ARMC6, UNC93B1, CCR2, SYMPK, EPS8L3, MAFF, H1-3, USHBP1, MRPL20, TLE4, IL5, FAF1, MAD1L1, APOC1, HLA-DMA, RAD54B, GTPBP2, CHMP7, TMEM79, DDX17, GNL1, GABARAP, KCNQ2, ING4, STAM2, DGKZ, TTLL12, RTF1, TNS1, DDX39B, MAF, SH2D3C, SSH2, ARFGAP2, ATP1A1, TBC1D15, HSD17B6, SUMF1, IL23A, ELMO1, CASQ2, SCGB1A1, NF1, PTPRG, ADRB1, RUFY2, QSOX2, HCLS1, CCDC88B, SMARCA4, DAP, CEP164, CPT1A, CALM2, HLA-DOA, CLCC1, BTD, B4GALT3, HK3, DDX50, VPS33B, DHX9, TMED10, CNTN2, FDPS, SCAMP3, FRMD6, CDH1, IRF4, EPS15, TXN2, NCOA6, LAMB2, TRAPPC4, NFE2L1, LIPC, ITIH1, ICAM5, UMOD, MTAP, ARFGAP1, SLC22A11, POLR1H, TARBP2, SPATS2L, MRPL21, CBS, OLIG3, RER1, TACC3, EGFL7, NCAM1, LCMT2, SURF2, IFI16, NXPH3, P2RY11, GFI1B, HMGCL, CYP21A2, SELE, LMF2, MBOAT1, RERE, PRRC2A, NR1I3, IQCE, S100A4, NDUFS3, SPG7, WFIKKN1, FERMT1, PPP4R2, MCM8, MVK, FCER1G, FAS, RAB3A, C5, PKNOX1, ZNF335, CLIC4, PDS5A, MORF4L1, BAP1, PRPH, LEMD3, ITGA8, CTSH, SHANK1, LOXL2, EIF3B, DNAJA4, LRP5, FCGR3A, RARB, WDR12, WDR46, FUT8, CLEC12A, TRPC4AP, CFI, HOOK1, TNFRSF1B, GAB1, GIT2, APOC3, GTPBP4, FARS2, NECTIN2, GTF3A, CD244, PDGFB, MGST3, HABP2, CD3E, MAPKAPK2, RANBP9, FOXP4, SRPRA, STAT5A, MDK, PRL, LNX1, RBM25, HNF1B, FLYWCH1, MPDU1, POLR3G, CDT1, SYNGAP1, FAT4, POLR2B, FYTTD1, STXBP5, KLRF1, PLCB3, PSMD3, IL33R, ALOX15B, MECOM, PHF20, ZKSCAN4, CD80, SLC4A7, CYP2C9, TP63, CBX6, PTGFR, MRPS18C, DCAF16, ERCC2, APOB, CYTH4, HMGCR, PDLIM7, JAK2, ENTPD4, CD36, EMC1, TPPP, SCGN, STAT6, PDXDC1, KPRP, SLC25A11, TFIP11, RIN2, NDUFS2, NOC2L, MTHFD1, LIMS1, LYRM4, NOD2, TYK2, PLA2G12A, VDAC1, IL12B, RPS6KA4, POLH, B4GALT7, IGF2BP1, KIAA2013, TENT4A, HLA-C, PRIM1, RGL2, MIGA1, UQCC1, MAP4K2, POGZ, F12, FKBP2, IRF7, HOXD9, NR1I2, DHX38, COX5A, NXF1, ATP6V1B1, BAIAP2L1, CR1, CUTC, PRPF6, GMPR, CSE1L, SKIC2, FAM13A, SIAE, DYNLT1, LTB, EFNA3, DGKD, GNG4, FOXO1, SYN2, STAU1, SEC23IP, PTPN5, KCNMA1, ADORA2A, MEFV, FECH, ASAH1, CDH4, ATG7, TRIM31, ATXN2L, ATP5MC2, HOXC13, SCARB1, CD8B, SCAMP2, IFIT2, PDE2A, FADS1, ANTKMT, CUBN, FRS2, PRKN, IL23R, IL18, EEF1A2, FADS2, HERPUD1, KCTD5, SPG21, SLC22A12, NRXN3, CCN5, GNA15, NEU1, UBE2D1, SAE1, HSPG2, KCNQ1, PPT2, PZP, C4B, USP16, CD38, ARF3, NCAPD3, TMEM63B, ATP5ME, RNF213, CBLC, CLK3, PSMB5, POLK, ATP6V1G2, HLA-DRA, RIT2, IRF2BPL, KCNJ12, BAG6, DKK1, DUSP9, ICAM4, SLC22A2, PLXNA2, RAB11B, LSM8, IREB2, NAMPT, IL18R1, MEIS1, UBASH3A, PRKD2, EIF3CL, CD9, CREG1, PFDN6, EXOSC10, DOCK2, DEF6, RNF43, CSF2RB, ATAD3A, BIN2, PRXL2B, PDS5B, PBX2, MAP3K3, MARK4, ZNF644, EGLN2, FUS, SH3RF3, ARFIP1, FREM2, CEBPE, DHRS9, UGT1A10, AIM2, TNFRSF14, DRC5, KIDINS220, NAB2, POLA2, PPP2CB, SESN1, PPP6R2, FRS3, SEMG1, SEPHS1, GAL, SIDT2, SRR, SETD1A, NR1D1, CDCA7L, ESRRA, MAT2A, LPL, BIN1, CDC6, GRB14, CRMP1, STAT4, STOM, HERC1, NFE2L2, ESRRG, SPC25, SNRPF, SIK2, SUN2, DYM, ITPR1, KLC3, ZG16B, ETV7, KCTD10, TGFBRAP1, SF3A1, HLA-DRB1, PPP1R37, CHRNA5, LAMC1, ITIH2, SHROOM3, BUD23, NUTF2, NUCLEOLIN, FKBP6, PDE4B, SLC25A46, GAN, FBXL5, MRPL43, H2AX, WTAP, ASCC2, GTF2H4, VAMP8, HELQ, RASSF7, APOBEC3G, POLM, RBL1, MALT1, IKZF4, VARS1, PPAN, TNPO3, EDEM2, CYP1A2, EIF3C, RHOA, OPA3, DGKH, ISLR, RBM12, HIP1, RNF5, HEYL, CRTC2, SELL, FTO, CYTH2, MACO1, PHGDH, COPS7B, GC, AMT, VPS52, GOT1, FOXR1, SPTLC1, UGT1A1, FARP1, CMKLR1, CSNK2B, GRHPR, ENTREP3, ITSN2, THADA, APOA4, FANCD2, CAPZA1, VAV2, ZBP1, ZPR1, TCHP, KSR2, FUNDC1, FHIT, SNCA, GATAD1, HLA-B, HSPA12B, NCAN, SKAP1, EGFL8, CCDC136, UBAC1, PSMA3, TGOLN2, CCHCR1, NOL7, CBX3, FNDC3A, TLX1, PNPT1, FCN2, BARD1, UIMC1, SNTB1, IL2RB, MPST, GM2A, IL12A, FGFR4, BCL11A, PALB2, STAMBPL1, EHBP1, SCGB1D1, PRKCD, TRIM24, KMT2A, CPSF7, SPOP, S100A14, SNTB2, DTNB, TNFRSF11B, MTCH1, DISC1, PIGU, G6PC2, IFIT3, MFN1, GRK6, HERC2, PIK3R2, NTM, PMPCA, NCF2, SORT1, ITLN2, IRF5, HOXD1, STX4, NOTCH1, VEGFA, TFEB, PLXNA1, FGF5, UBE2Z, NT5C1A, HLA-DQA1, DGAT2, SETDB1, FCGR2C, KRIT1, WWOX, FANCA, PTTG1, H2BC5, TOMM40, HLA-DQA2, HHEX, VIRMA, CFH, PARP1, RBM17, PTGES3, TMCO1, SEC16A, XPO7, ELOA, ENTPD7, TRIM26, OXCT2, TSSC4, ZNF512B, IWS1, PPM1E, DOCK3, MRPL51, VPS11, RANBP2, USP25, TAP2, SCARA3, RPL3, LIPG, HLA-DQB1, TRMT6, PLXNB2, USP34, PARD3B, AMPD2, SGPP1, SYVN1, SHE, PCIF1, PASK, ATE1, GNGT2, RAB24, CDKN1C, RBM39, SGCD, KCTD2, PROCR, DUSP14, SLC1A1, CEP152, HNF1A, GNAZ, STAR, SOX8, CD247, HIPK1, EXOC4, TOPBP1, RELB, PRELID1, TRAF3IP2, CCND3, CCR3, CACYBP, MAP3K13, GPLD1, ALDH9A1, UNC13A, PARK7, PRMT1, SMO, HOXB13, EPHA10, HCCS, PLEKHF2, SPDEF, TMOD2, HLA-DOB, CDK5RAP2, GRB7, RRP1B, SH3GL2, AGER, DBNL, ARHGAP26, RASSF2, CACNA1C, PVR, DOK3, SLC22A1, SLC2A8, PHRF1, EIF4A1, KCTD20, CRELD2, GRIK2, HOXC9, SLC33A1, RAPGEF4, EIF3I, CEP55, MAPT, GPR22, CR2, CDC25B, PPA2, DNAJB11, MAN2C1, ALDH5A1, TSEN15, PRC1, CD86, DBN1, NUP54, HOXC10, SIPA1L1, SUSD2, EXOC3, PLCB1, TAX1BP1, SLMAP, PIK3CB, LARS1, SAT2, RRP1, COL4A1, TBC1D7, CCR10, KITLG, TBL2, FIP1L1, TRIM39, GPM6A, RABGAP1L, NELFE, IL12RB2, TRIP10, FBXW2, DNM3, NCR3, SETD7, CENPC, TMUB1, MASP1, FCGR2A, OGDH, EIF4G1, SKP1, GDI2, CUTA, PPIL2, DENND2D, SLAMF7, RAE1, POR, DDX56, SLC17A1, NDUFS1, CDC37L1, CLIC1, BICD1, RGL4, GCAT, LACC1, WRAP53, CEP72, ZNF384, DHX16, MET, PANK4, OXA1L, EIF2B2, COG5, DBNDD2, BATF2, KIF18A, TUFM, ABHD16A, PHF1, IL13, ZBTB38, RIN3, INTS12, LLGL1, SMC4, RPN2, TRMT112, MIOS, TIGD7, MPZL1, RALB, FAM110A, KIFAP3, ZMYND11, LEF1, CAMKK2, PAK2
Column: MGG3-8-e1456-s001.xlsx-Table_S4-Unnamed_3
Caption: internal control. The primer sequences used in the qRT‐PCR assay are listed in Table **S17**  Table S1‐S18  Click here for additional data file

Genes (1006): MAK, GRIP2, PRIM1, CAPN1, SKI, RALGDS, SLAMF7, PARD6B, SOX8, CROCC, UBAP2L, HAX1, CKM, PAX2, TNFRSF1B, RNF141, LIN7C, ITGA1, PPP1R11, ANTXR2, RHOD, PPIL2, PLXNA1, SELL, CD27, HLA-DRB5, CAMKK2, HOXC10, FANCA, LDHC, PRRC2A, PSMB8, ENG, CR1, GABBR1, TRIM38, TCF20, STOM, RBM22, CTSA, NELL1, F11R, NTAN1, NKAPD1, PRMT7, GNA15, PTPMT1, SREBF1, STX18, PSMD10, NAA25, SLAMF1, KIFBP, RAP1GDS1, DENND4A, MADD, KNG1, DCTN4, HBS1L, UBE2W, TRNT1, MYH6, NDUFS6, SLC23A2, PPP2R5E, PBX1, HERC1, MAP3K1, MRPL51, GNAI3, TAPBP, SUSD1, HMGA1, NMNAT2, COL1A2, LDLRAP1, DOT1L, GHR, MIER1, HTATSF1, GAD1, ATXN3, MAPK8IP1, POP1, LSM8, PLA2G6, RER1, PTPN9, HPR, TNS1, SELP, VEGFB, DDR1, PCSK7, FCGR3B, FGFR2, NUDT3, H2AX, BLK, LACC1, PROCR, OXCT2, DYRK1A, NIT1, HSPG2, POLR1C, ATP6V1B1, CHRNA9, TRPC4AP, GAL, ICOS, TEAD2, USP34, PRAM1, STAU1, GDF9, PSME4, IGF2BP1, EGFL7, CD19, UVRAG, NRG1, DTNB, TXNDC9, RING1, NF1, CDH3, TMEM25, NSUN5, PRKACB, GLO1, UMOD, CDK11A, HLA-DPB1, S100A16, MTAP, BTN2A1, SIN3A, GBP1, CMKLR1, USP44, PHF7, MASP1, PDE2A, RARB, GET1, RPS18, PPAN, TNF, PPP6R3, CPM, HABP2, NDUFA10, PRDX5, TCIRG1, BAG6, PSMD5, MED24, SGCD, SLC22A12, CPNE7, PANK2, FTH1, SORBS1, PSRC1, H3C1, TNPO3, RBCK1, MYH7B, PICALM, GJA1, CD38, HOXB5, PAK6, NCF2, HLA-DMA, SACS, SRGAP2, WIPF2, FRMD6, SDC4, CLPX, TACC1, FASTK, SERGEF, DPM2, SLC25A16, RAB5B, LNX2, MGST3, PKN2, VPS52, RPS6KA4, RNF5, TACC3, PLA2G12A, C4A, IL12RB2, MMP9, ISLR, RBFOX1, ZNF408, SMARCD3, CHRNB4, BIN1, THBS3, NFASC, DISC1, FLYWCH1, CDSN, TAP2, TCTN1, FUS, NELFE, IRX4, YPEL5, TAX1BP1, CEACAM21, PDLIM5, ZDHHC11, CISD1, CXCR4, ERAP1, SMUG1, CSNK2B, CD81, IL23R, HLA-DRB1, PSMB9, TIMM23, PPT2, PDIA5, POLH, LIN7B, PDE3A, ATP6V1G2, ESRRG, ORMDL3, LRP2, PRKD2, THUMPD1, KCNJ12, HOXC9, TBX3, GP1BA, DNAJB11, EIF2B5, SNX16, H1-2, RHOT2, RIMS1, NRIP1, PLCD3, SLC25A20, HLA-DOA, SCN5A, SFXN3, EIF3I, H2AC7, STXBP1, NLRP3, NR2E1, CSK, GM2A, IREB2, HRAS, FDPS, SLC67A1, PPARG, SCGB2A1, IL13, TNFRSF14, KCNH2, GORASP2, IL1RAP, STK25, ITSN2, MAP3K2, CTLA4, PHF21A, TRABD, NF2, DLG2, UBE2L3, CD46, EPAS1, NOP2, ETS2, CCR5, NKX2-3, NEK4, CLPTM1L, MYO1A, LSM2, HLA-DQB2, SULT1A1, DDX39B, SLC36A1, ATE1, EGFL8, GOLGB1, PSMB5, ARFGAP1, THADA, TNC, TMOD2, DOCK2, FKBPL, CD48, PBX2, CBLC, TFF1, CD247, CD36, APOA4, ITGA6, PON1, TBC1D4, C5, UGT1A10, PRLR, TRIM39, IQCE, PHGDH, MAP2K5, TRIP11, METTL6, FOXR1, MAD1L1, FUZ, SPCS1, NECTIN2, CUTA, GABARAP, IMPA2, POLR3G, POLR2A, UBE2C, ESRRA, KCNQ2, SPRY2, BTN3A2, HLA-DPA1, FDFT1, SH3BP5, DNM1, ST3GAL4, SEMA5B, FGF12, GTPBP1, MIOS, HLA-F, SIK3, GTF2H4, TP63, RYR2, TOP3B, XPO5, PIK3CG, KIT, HNF4A, SYNRG, API5, DAXX, PDE4D, GRM5, PMPCA, LARP4B, MACF1, FUT8, ZNF101, FUNDC1, H3C2, MRPS31, FERMT1, FGFR4, MYB, MAN2C1, VPS11, MAFB, EDC4, UCK2, EIF5A, CCDC183, RAB4A, LBH, FIP1L1, TMEM216, UBE2V2, MAP2K7, TSG101, KIF13A, SKIC2, DEAF1, RHPN2, H1-3, ELK4, TNFSF11, FOXP4, HIC2, IDS, TIAL1, DSN1, NFKBIA, RYR3, TCF7L2, KITLG, IL12A, PHF1, PCDH9, INPP5E, ACKR1, FLNC, SREK1, MRPL52, FLOT1, GOLGA2, KDM2B, ESYT1, ZNF512B, LDHA, POLR2B, EIF4A1, P2RY11, DYNC2LI1, PMM1, PCBD1, PVR, TYMP, TCEA2, DGKH, ODF2, NUMB, RUNX1, RAPSN, C4B, PARK7, CYRIB, IRF5, RAB4B, NFIA, RABGAP1L, RIPK2, WFS1, DCAF6, MCM8, MCCC1, FYCO1, NUTF2, SGCG, BET1L, GSS, PRL, GAK, TNFSF13, IRF8, EPS8, TNFRSF10A, CLEC12A, HIBADH, UCKL1, PPP1R10, COPS3, TLX1, SDF4, STX6, PSMC6, MTX1, KIDINS220, HOXD4, PARP16, LYST, RAB37, ZC3H10, CYP1A1, HIP1, DHX38, PUS10, HELQ, SAA2, GAN, ME2, ERAP2, RAB17, RBM39, PLEKHA7, MICA, TNFSF14, SYF2, SPRY4, CMTM5, USP21, PRKAG2, RAB3IL1, POU5F1, RBM12, PIM3, HK1, VPS41, HLA-A, HERC2, PEX12, KRR1, SRPRB, MORF4L1, TAB1, SPATS2L, POU2AF1, UGT1A4, PLCE1, GC, S100A14, CNTN2, USHBP1, CYP2C18, FCN2, PLEKHF2, AP3S2, CEP152, TSTD1, TCHP, IFIT3, RAPGEF4, LYRM4, FKBP2, MCFD2, LIN28B, STXBP5, ITPR1, ENTR1, IL23A, SLC39A7, CORO1B, SREBF2, KPNA1, PRRC1, TNFRSF11B, HNF1A, PLXNB2, PPP3R1, VAMP8, WRAP53, GPSM3, PKN3, FAM13A, BAP1, NDUFS2, PANK1, MCAM, CDCA5, HLA-C, DUSP14, RNF10, HLA-DQA1, NAV2, NOS3, STAM2, RAI1, GMPR, MRPS24, KIF3A, CLIC1, EIF2B2, IFT27, HK3, STX4, ACO2, MUC7, SCARB1, MAPK12, PBLD, PPP4R3B, HLA-DQA2, LPL, MAFF, TNXB, MITF, MTDH, MPZL1, RALB, HLA-G, CPNE1, LRP1, PLPBP, NLGN1, CS, SLC12A4, HFE, IFIH1, TOP2B, USP37, STAT6, PCK1, TARDBP, EPC2, EZR, NFE2L2, APOC3, EIF6, PIK3CB, USP49, L3MBTL3, POLR1H, GPSM1, RBBP8, WHR1, LTBR, PDS5B, ELMO1, EIF3L, CEP72, TRAF3, VARS1, MYL7, S100A7, PSMD3, HYOU1, SURF1, TRMT112, FES, DBF4, CPSF3, NDUFS8, GSTM2, RAD50, RPL3, RFTN1, KLC3, CLIP1, IGF1, SIK2, USP4, RTF1, PPT1, MAPT, SLC22A2, DISP3, HELLS, KCTD10, EHMT2, FADS2, CTSK, GNG13, UNC45A, USP16, TTC3, RPL5, RASGRP1, GOT1, TRIM26, MRPL20, HCCS, RHPN1, MTCH2, HNF1B, IL18RAP, ITIH3, PPP2R1B, TUBB, SESN1, NR3C2, IL18, STAT4, YIPF3, SPG21, OLIG3, GFI1B, INTS12, KLRF1, PSMA7, GPLD1, SEC31B, MSTO1, INS, TYK2, NOTCH1, WDR46, SMPD2, GSTM3, CFB, CSE1L, HSPA1A, PRDM1, SH3GL2, P2RX4, GGT7, BAIAP2L1, ARFGAP2, MYH7, ITLN1, KIAA1671, KCTD17, COG5, LARS1, DYNLT1, CXCR5, ERBB2, HLA-DMB, IKZF3, RBFOX2, LIPC, SLC22A1, EPS15, MTG2, SHC1, DVL1, GRB7, DHX16, SIAE, SOCS2, VPS33B, CDKN1C, LRIG1, HLA-DRA, FUBP3, MDC1, RIC8A, CPT1A, ERCC4, WWOX, USP25, COPS8, KPRP, SETD7, ZBP1, NRBF2, MRPL21, IL6R, PPP4R2, LEMD2, PYGM, RXRB, PFDN6, PPP3CA, NFATC3, CREB5, PNO1, ZGPAT, NRBP1, NLGN2, CEPT1, BTD, SLC29A1, CCNI2, OPA3, IL4, PFKFB2, TSSC4, SLC9A3, RFXANK, KCNQ1, SRR, FAF1, ST7, PCYOX1, RIDA, CPT1B, CFH, MMP14, LAT, MMRN1, NACA, SCGN, SMG5, GNA12, DDX41, GZMB, CRP, PLTP, MTHFD1L, DRC5, USP46, RCL1, TYR, PTGFRN, SMAD3, IL12B, POR, TGOLN2, HOXD9, PDE9A, TPST2, LCAT, NSF, NAALADL2, GAD2, EXOC4, RASSF7, GSTM5, HOXC6, GCSH, MED9, FCGR2A, PEX10, PIGT, SCGB1D1, GSTM4, RNF213, RERE, ZPR1, NSD3, LSM1, LEF1, HMBS, SCAMP2, POLA2, UBE2Z, NFS1, PARP1, QKI, CDKAL1, ZBTB38, ST3GAL5, GPX3, LY6G5B, CD80, GNL3, NRXN3, CXCL9, NDUFS3, SPINT2, NME7, IRF7, MXI1, GBA1, PCDH7, MLEC, ZFP36L1, NFKBIL1, DDB1, MYLK, PSMG1, PTPN22, HBP1, KMT2A, HOXC13, GINS2, MPPED2, RGL2, DAPK1, NKD2, HSPA1L, IL2RA, PRR3, IRS1, NR5A2, UGT1A5, STXBP6, LTB, RELB, PDGFRA, TLR2, SURF2, CENPC, MEIS1, UBE2D4, MAN2B2, HNRNPA2B1, PAPOLA, SHTN1, RAB11FIP1, ATP2B1, KCNJ2, TMEM120B, GDA, TOMM40, WDR12, NOD2, PRELID1, TFPI, PLA1A, RBM7, EHD1, BAX, DEF6, VPS8, POU2F1, WDR7, SARDH, CR2, ERLIN2, PEX1, NNMT, TAP1, LRP5, TFEB, VDAC1, USP39, NAA40, TMEM102, UBAC1, HSD3B7, IGSF21, NMD3, NOL7, LAMC3, SH3BGR, BCKDHA, HLA-DOB, PPP6R2, NT5M, CPSF7, EXOC3, ATP5MC2, TFIP11, CASQ2, PC, CBX7, PKNOX1, LIPA, OLFM1, ETS1, SPTLC1, ICAM4, IRF4, CAPZA1, PLCB1, LIMS1, CEP164, STAR, PDLIM7, HLA-B, LTA, SLC22A11, FOXK2, COL4A2, SYVN1, GLS2, PNPT1, UAP1, CLTB, CPLX1, UNC13B, CETP, PDE7B, LDLR, HLA-DQB1, CYP2C9, SDHC, IL18R1, GNL1, TPM3, NT5C1A, POLR1A, PHB1, QRICH1, LTF, NOS1AP, RPN2, ATP23, NAT2, HINFP, SP8, YDJC, CRMP1, CEP43, CENPB, MRPS30, SH3GL3, PPP2R2C, LPP, SH2D4A, PANK4, LIME1, ZFHX3, NUDCD1, EPS8L2, GRIN2B, HERPUD1, PPCDC, SIRT3, GP6, PTPRG, ATP5MG, GDI2, EFNA3, RAB3GAP1, PYGO2, ERG, PKLR, DCP1B, TMEM50A, SLC4A7, UGT1A8, TCP1, SKP1, TES, KIF18A, CREG1, OXNAD1, IQSEC1, ERC2, VPS39, ASNS, MRPS18B, COL4A1, ERGIC3, ERCC2, FERMT3, LAMC1, LMAN2, SERPINH1, MACO1, SMAD1, IFT80, PSMA5
Column: MGG3-8-e1456-s001.xlsx-Table_S4-Unnamed_4
Caption: internal control. The primer sequences used in the qRT‐PCR assay are listed in Table **S17**  Table S1‐S18  Click here for additional data file

Paper: PMC7549611 (part 5 of 7)
